Paper: PMC4786871
Source: Rummagene, which extracts columns of genes from supplementary tables. Genes are given as human symbols even where the study used another organism, and not in the table's order.

Column: ncomms10933.nxml--Nearest_gene
Caption: 10−8, 3q28 (rs9815073, LPP, P=3.62 × 10−8) and 2q13 (rs9308731, BCL2L11, P=1.00 × 10−11; **Table 1**)  New loci and independent SNPs associated with CLL riskEOMESSERPINB6LPPBCL2L11BANK1CSRNP1
Genes (6): CSRNP1, EOMES, LPP, BCL2L11, BANK1, SERPINB6
